Paper: PMC3754282
Source: Rummagene, which extracts columns of genes from supplementary tables. Genes are given as human symbols even where the study used another organism, and not in the table's order.

Column: cmar-5-187.nxml--Symbol
Caption: correlates of EMT, as found in both breast and lung cancer, are provided in **Table 1**  Top gene correlates of EMT phenotype in human breast and lung tumorsOverall rankSNAI2*PCOLCECTSKGFPT2MMP2*COL5A2COL6A2ANGPTL2GAS1COL5A1EMILIN1OLFML2BCOL6A3DACT1THY1TWIST1*COL3A1LAMB1FAPSERPINF1NID2FBLN2GLT8D2TUBB6THBS2KRT18AP1M2DDR1HOOK1LASS2RAB17TOM1L1APITD1FAAHCDH1*GOLPH3LTMEM41BMYO5CPAIP1ATAD4MAP7TOB1DCXRGRHL2FLJ20273DCIAPBA2BPLRBATJP3ERBB3
Genes (44): ANGPTL2 AP1M2 CERS2 COL3A1 COL5A1 COL5A2 COL6A2 COL6A3 CTSK DACT1 DCXR DDR1 ECI1 EMILIN1 ERBB3 FAAH FAP FBLN2 GAS1 GFPT2 GLT8D2 GOLPH3L GRHL2 HOOK1 KRT18 LAMB1 LRBA MAP7 MYO5C NECAB3 NID2 OLFML2B PAIP1 PCOLCE PRR15L RAB17 SERPINF1 THBS2 THY1 TJP3 TMEM41B TOB1 TOM1L1 TUBB6
